Source: Rummagene, which extracts columns of genes from supplementary tables. Genes are given as human symbols even where the study used another organism, and not in the table's order.

Genes (192): ACE2 ADA ADAMTS13 ADGRG1 ADM AGRP AIFM1 ALDH3A1 AMBP AMN ANGPT1 ATP6AP2 AXIN1 BAMBI BANK1 BOC BTC CA12 CA14 CA5A CALCA CALR CAPG CCL11 CCL13 CCL17 CCL19 CCL2 CCL20 CCL23 CCL25 CCL28 CCL3 CCL4 CCL7 CCL8 CD244 CD274 CD4 CD40 CD40LG CD5 CD6 CD84 CD8A CDCP1 CEACAM8 CLEC1A CNTN2 CRH CSF1 CST5 CTRC CTSL CX3CL1 CXCL1 CXCL10 CXCL11 CXCL5 CXCL6 CXCL8 CXCL9 DCN DECR1 DNER DPP6 DSG4 EGFL7 ENAH ENTPD2 ENTPD6 EPO FABP2 FABP9 FGF19 FGR FOSB FOXO1 GALNT10 GDNF GLO1 HAO1 HAVCR1 HGF HMOX1 HPGDS IDUA IKBKG IL10 IL10RA IL10RB IL12B IL16 IL17A IL17C IL17D IL18 IL1RN IL20RA IL27 IL2RB IL36R IL4R IL6 IL7 INPPL1 ITGB1BP2 KIR3DL1 LAT2 LEP LHB LIFR LPL LRP1 LTA MAGED1 MAP4K5 MARCO MERTK MMP10 MMP12 MMP7 MVK NBN NCF2 NGF NOS3 NPPB NPPC NTF3 NUCB2 OSM PAPPA PARP1 PDCD1 PDCD1LG2 PDGFC PGF PLIN1 PLXDC1 PON2 PRELP PRKAB1 PRSS27 PRSS8 PTK7 PTN PTX3 PVALB PXN RARRES1 RASSF2 REN RRM2B S100A12 SELPLG SERPINA12 SERPINA9 SIRT2 SLAMF1 SLAMF7 SOD2 SORT1 SPON2 SRC ST3GAL1 STAMBP STK4 STX8 SULT1A1 TEK TGFA TGM2 THBS2 THPO TIGAR TMPRSS15 TNFRSF10A TNFRSF11A TNFRSF11B TNFRSF13B TNFRSF9 TNFSF11 TNFSF12 TNFSF14 TNNI3 TOP2B VEGFA VEGFD VSIG2 XCL1 YES1
Column: sfac202_supplemental_file.docx-5-Abbreviation
Caption: who provided semiquantitative scores of kidney inflammation, fibrosis, vascular sclerosis, and acute tubular injury (**Supplementary data, Table S1**)  Click here for additional data file

Paper: PMC9871860
